Source: Rummagene, which extracts columns of genes from supplementary tables. Genes are given as human symbols even where the study used another organism, and not in the table's order.

Genes (5): S1PR1, S1PR2, S1PR3, S1PR4, S1PR5
Column: v1.xml-TABLE_2-Unnamed_0

Paper: PMC12416513
